Gene lists read by software from the paper's tables and supplementary files (Rummagene). Names were converted to human gene symbols, whatever the organism studied; row order is not kept.

Genes (23): GRHPR AHCY HPGDS GAPDH FTH1 GSTM1 TPI1 ACTG1 GPI PLIN2 ALDOA PGK1 ENO1 ACTC1 CKB LDHB PKM NME2 FABP4 HBZ MDH1 RPS27A ITLN2
Column: pnas.2411402121.sapp.pdf-1-SERPINA1

Genes (28): RPS19 RPS25 RPL22 RPS11 RPL27 RPL7A RPL19 RPS27A RPLP2 CIRBP RPL27A RPLP0 RPS3 RPS17 RPS16 RPL23A RPL8 RPL4 RPS12 RPS6 RPS14 RPL7 RPS18 RPL26 RPS8 RPS9 RPS28 RPS4X
Column: pnas.2411402121.sapp.pdf-2-RPL32

Paper: PMC11648914
